Paper: PMC10550311
Source: Rummagene, which extracts columns of genes from supplementary tables. Genes are given as human symbols even where the study used another organism, and not in the table's order.

Column: iyad152.nxml--Human_gene
Genes (60): ALDOA, ALDOB, ALDOC, DLAT, DLD, ENO1, ENO2, ENO3, ENO4, FBP1, FBP2, G6PC1, G6PC2, G6PC3, GAPDH, GAPDHS, GCK, GOT1, GOT2, GPI, HK1, HK2, HK3, HKDC1, LDHA, LDHB, LDHC, MDH1, MDH2, MPC1, MPC2, PC, PCK1, PCK2, PDHA1, PDHA2, PDHB, PDHX, PFKL, PFKM, PFKP, PGAM1, PGAM2, PGK1, PGK2, PKLR, PKM, SLC16A1, SLC16A3, SLC16A8, SLC25A1, SLC25A10, SLC25A11, SLC25A12, SLC25A13, SLC37A1, SLC37A2, SLC37A4, TPI1, VDAC1
